Gene lists read by software from the paper's tables and supplementary files (Rummagene). Names were converted to human gene symbols, whatever the organism studied; row order is not kept.

Genes (6): RPL11 RPL23A RPL5 RPS20 RPS5 RPSA
Column: oncotarget-08-14462-s003.docx-0-Human_name; oncotarget-08-14462-s003.docx-0-Universal_name; oncotarget-08-14462.nxml--Gene
Caption: In conclusion, we defined 6 ribosomal protein genes as candidate cancer driving genes (Table **1**)  Aberrations in six candidate driver genesRPL5deletionsGBMBRCARPL11RPL23AamplificationsRPS5RPS20RPSA

Genes (79): FAU RACK1 RPL10 RPL10A RPL11 RPL12 RPL13 RPL13A RPL14 RPL15 RPL17 RPL18 RPL18A RPL19 RPL21 RPL22 RPL23 RPL23A RPL24 RPL26 RPL27 RPL27A RPL28 RPL29 RPL3 RPL30 RPL31 RPL32 RPL34 RPL35 RPL35A RPL36 RPL36A RPL37 RPL37A RPL38 RPL39 RPL4 RPL41 RPL5 RPL6 RPL7 RPL7A RPL9 RPLP0 RPLP1 RPLP2 RPS10 RPS11 RPS12 RPS13 RPS14 RPS15 RPS15A RPS16 RPS17 RPS18 RPS19 RPS2 RPS20 RPS21 RPS23 RPS24 RPS25 RPS26 RPS27 RPS27A RPS28 RPS29 RPS3 RPS3A RPS4X RPS5 RPS6 RPS7 RPS8 RPS9 RPSA UBA52
Column: oncotarget-08-14462-s002.xlsx-SupplementaryTableXX_Table_Muta-Unnamed_1

Paper: PMC5362418
